Paper: PMC6272979
Source: Rummagene, which extracts columns of genes from supplementary tables. Genes are given as human symbols even where the study used another organism, and not in the table's order.

Column: molecules-21-00858.nxml--Formulation
Caption: solution derived from the autocorrelation functions of intensity. As observed from the values in **Table 2**  DLS characterization and drug content of AL-loaded SLPsParticle Size (µm)F1F2F3F4F5F6F7F8
Genes (6): F8, ATP5PF, F2, F3, F7, F5
